Paper: PMC11962155
Source: Rummagene, which extracts columns of genes from supplementary tables. Genes are given as human symbols even where the study used another organism, and not in the table's order.

Column: 41598_2025_88094_MOESM1_ESM.xlsx-Feuil1-Unnamed_3
Genes (34): GNA11, KDR, TP53, DDR2, SMAD4, MAP2K1, ERBB2, STK11, NOTCH1, IDH1, FGFR2, FGFR3, CDKN2A, AKT1, BRCA1, RET, HRAS, FLT3, EGFR, HNF1A, MSH6, MET, KRAS, CSF1R, PDGFRA, APC, PTEN, H3C2, JAK3, ALK, PIK3CA, SMARCB1, BRCA2, KIT

Column: 41598_2025_88094_MOESM2_ESM.xlsx-Feuil1-Unnamed_0
Genes (19): ROS1, PTCH1, IDH1, ERBB2, EGFR, NF1, CD274, FGFR1, MSH6, TP53, BRCA2, JAK2, KRAS, POLE, PIK3CA, ALK, PDGFRA, NRAS, ATM
